Paper: PMC7594541
Gene lists read by software from the paper's tables and supplementary files (Rummagene). Names were converted to human gene symbols, whatever the organism studied; row order is not kept.

Column: jitc-2020-001071supp004.xlsx-A_Identified_antigens-Unnamed_2
Genes (89): ACTB, ACTG1, ACY1, AKR1B10, AKR1C2, ALDH1A1, ALDOA, ANP32A, ANXA1, ANXA3, ANXA4, ANXA5, ATP5F1A, ATP5F1B, ATP5PD, BLVRB, CALR, CBR1, CCT2, CFL1, CLIC1, ECHS1, EEF1D, EFHD2, EMC8, ENO1, ERP29, ETFA, EXOSC10, FGF14, FUBP1, GAPDH, GFAP, GSTO1, GSTP1, HNRNPA2B1, HNRNPH1, HNRNPH3, HNRNPL, HS3ST5, HSPA5, HSPA8, HSPA9, HSPD1, IDH1, IMPDH2, KRT1, KRT10, KRT19, KRT8, KRT9, LAP3, LASP1, LGALS3, LMNA, MTAP, NUCLEOLIN, OXCT1, PCBP1, PDIA3, PGAM1, PGK1, PGLS, PHF6, PITPNM3, PKM, PPA1, PPIA, PRDX1, PSMA1, PSMC6, RNASE13, RRBP1, SHTN1, SNX8, SOD2, SRSF1, TAGLN2, TPI1, TPM4, TRAF5, TUBB, UGDH, VBP1, VDAC1, VDAC2, VIM, XXYLT1, ZNF160

Column: jitc-2020-001071supp004.xlsx-B_Highly_recognized_TAA-Supplementary_Table_1B_TAA_recognized_frequences_by_at_least_seven_PDA_patients_before_and_after_CT
Genes (7): ENO1, FUBP1, HNRNPL, KRT8, LMNA, PDIA3, UGDH
